Paper: PMC12374943
Gene lists read by software from the paper's tables and supplementary files (Rummagene). Names were converted to human gene symbols, whatever the organism studied; row order is not kept.

Column: jcav16p3513s2.xlsx-Sheet1-Unnamed_1
Genes (94): A4GALT AACS ABL1 ACO1 ACOT4 ACP4 ACSS2 ALAS1 ALDH1A3 ALG13 AMD1 AOX1 ATP6V1G1 B3GNT4 CA5A CARS2 CAV1 CCL1 CCL11 CCL19 CCL2 CCL24 CCR4 CCR5 CCR6 CCR7 CD28 CD3D CHST2 CNDP1 CPT1A CSF1 CTLA4 CTNNB1 CXCL1 CXCR2 CXCR3 CXCR5 CYP2E1 CYP2F1 CYP46A1 DNA2 DSE EGFR ENGASE ENPP2 ENPP3 EPHX2 FGFR3 GAL3ST1 GALNT4 GCK GGPS1 GGT7 GLUD2 HS3ST3A1 HS3ST5 ICAM1 IDH1 IDH3B IFNG IL10 JMJD7-PLA2G4B KDM6B MAOB MBOAT2 METTL6 MPI MTHFD2 NAA80 NMNAT1 NT5C2 PDCD1 PDHB PEMT PIGP PLCB2 POLR2G PPARG PPCS QDPR RPE RPE65 SOAT1 SRD5A3 SRM ST6GALNAC4 STAT1 SULT1E1 SUV39H2 TNF UGT1A10 VEGFA XDH

Column: jcav16p3513s2.xlsx-Sheet1-Unnamed_2
Genes (91): AASDHPPT AHCY AKR1C4 ALAS2 ALDH1B1 ALDH3B1 ALPP ANAPC1 AREG AZIN2 B3GALT5 B3GALT6 B3GNT2 B4GAT1 CA5B CCL17 CCL2 CCL20 CCL24 CCL26 CCL3 CCL7 CCR10 CCR7 CD3E COL5A1 COX10 CPT1C CSAD CX3CL1 CXCL10 CXCL13 CXCL2 CXCL5 CXCR3 CYP2E1 CYP3A5 DARS2 DLST DOLPP1 ECHS1 ENPP3 EXT2 EZH2 FEN1 GALK1 GALNT15 GART GCK GFPT2 GGT1 GLB1 GLYCTK GPAM GZMB HPSE ICOS IGFBP3 IL1A IL4 IRF5 LSS MAOA MAOB NT5C2 PAFAH1B1 PAPSS1 PCK2 PDCD1 PDCD1LG2 PDHB PDSS1 PIGW PLA2G15 PLA2G6 PLCB1 PMM2 POLR2G RPIA SGPP2 SLC27A5 SMC3 SRM ST6GALNAC3 TECR TFF1 TGFB1 TP63 UGT1A8 UQCR10 VARS2

Column: jcav16p3513s2.xlsx-Sheet1-Unnamed_3
Genes (92): ABAT ACADS ADI1 AGXT2 AKR1C4 ALDH1B1 ALDH3B2 ALDH9A1 ALOX5 ALPG ANAPC10 AREG B3GNT2 BAAT BUD23 CA6 CCL1 CCL22 CCL26 CCL3 CCL4 CD274 CD3G CHPF CX3CL1 CXCL10 CXCL12 CXCL16 CXCL3 CXCL9 CYP2J2 CYP3A5 DLST DNMT1 ECHS1 ENPP1 ENPP3 EXT1 GALNTL5 GDF15 GFPT2 GGT5 GLA GLB1 GLUD2 GLYCTK GPD1 GSTP1 HAPLN1 HMGB1 HMGCS2 HPD HPSE2 IARS2 ICOSLG IDO2 IL13 IL1B INPP1 IRS1 ITGA5 KLF2 LIG1 LIPG MANBA MAOA ME3 MTHFD2 NDUFA5 PANK3 PCK2 PDCD1LG2 PGK2 PGM2 PIGM PLA2G2E PLPP3 PMM1 POLR2H PRF1 RARS1 RPE RPN1 SQLE ST3GAL6 ST6GALNAC6 SULT1A4 TYMS UGT1A10 UGT1A7 UGT2B28 VTCN1

Column: jcav16p3513s2.xlsx-Sheet1-Unnamed_4
Genes (86): ACADS ACADSB ACP6 AHCY ALAS2 ALDH1B1 ALDH3A2 ALDH9A1 ALG14 AMY2B ANAPC11 ANXA1 AOX1 B4GALNT1 B4GALT1 CA12 CCL17 CCL3 CCL4 CCL5 CD247 CD274 CHST1 COXFA4 CPS1 CS CTLA4 CXCL11 CXCL8 CXCL9 CXCR4 CYP3A4 CYP4A11 CYP7B1 DGKZ DHFR EBP ELOVL5 ENPP1 ENPP3 EPHX1 EREG FBP2 FTCD FUT9 GALC GALE GALK1 GALNT6 GGT1 GLB1 GLS2 GPD1L GRHPR GSTT2 HAVCR2 HSD3B2 IDI2 IFNA2 IHH IPMK ITGB2 LPCAT1 MAN2B1 MAOB MCM2 MYH14 NDST3 P4HA2 PDHA1 PGK1 PGLS PIGN PLA2G10 POLR2E PPCDC SARS1 SEMA4B SEPHS1 SULT1A3 TNFRSF9 UGT1A6 UGT1A7 UPB1 VEGFA XYLT1

Column: jcav16p3513s2.xlsx-Sheet1-Unnamed_5
Genes (82): AASDH ABAT ACADSB AGXT2 AKR1C4 ALDH1B1 ALDH1L1 ALDH2 ALDH3A2 ANAPC13 AOC2 ARG1 B3GNT5 B4GALT1 BST1 BTLA CA7 CALR CCL20 CCL21 CCL22 CCL4 CCL5 CD160 CD28 CHSY3 CS CXCL6 CYP2J2 CYP3A4 CYP3A5 CYP51A1 DGKE DNMT1 EDNRB ELOVL6 ENPP1 GAD1 GALE GALNT5 GBA1 GGH GGT1 GLB1 GLS2 GSTP1 GSTT1 GUSB HADHA HBEGF HMGCS1 IFNA1 IHH LPGAT1 MAN1B1 MAOA MCM3 MICA PAPSS2 PDHA1 PDHA2 PDHB PFKM PIGS PLA2G2A PLA2G3 PLCD1 POLR2E POLR2F PRPS2 PTPN13 RFK SGMS2 SLC16A1 ST3GAL2 TNFSF9 UGT1A6 UGT1A8 UGT2B28 VARS2 WNT7B XYLT1

Column: jcav16p3513s2.xlsx-Sheet1-Unnamed_6
Genes (81): AANAT ABAT ACADL ACADM ACOT2 ACP3 AKR1B10 ALDH1B1 ALDH2 ALG3 ANAPC2 ARG2 B3GNT7 BAAT BMP7 CCL28 CCL5 CD27 CHST11 CXCL10 CXCL11 CXCL5 DGKD DHCR7 ENPP6 FBP2 FUT9 GAD1 GALNT16 GBA1 GBGT1 GCH1 GGT1 GLUD2 GMDS GMPS GPAM GSTT2 GSTZ1 HAO1 HPD HSD17B4 HSD3B1 HYAL3 IFNA13 LARS1 MAOA MCM4 METTL6 MICB MTHFS MVK NEU4 NNT OCLN PCK1 PDHA1 PGM2 PIGF PLA2G4A PLCB3 PMM2 POLR2F POLR2I PPA2 RDH8 SDS SEPHS2 ST6GALNAC5 TGFA TGFBI TMPRSS4 TNFRSF14 TNFRSF9 TYR UGT1A7 UGT2B28 VNN2 VTCN1 XYLT2 YARS2

Column: jcav16p3513s2.xlsx-Sheet1-Unnamed_7
Genes (76): ACADM ACAT2 ADSS2 ALAD ALDH2 ALDH3A1 ANAPC4 AOC2 AOX1 AQP3 ATP5MF B3GAT1 B4GALT1 BTLA CA2 CCL19 CD70 CHST14 COMT CX3CL1 CXCL11 CYP27B1 CYP2C18 CYP3A4 DGKH DHRS3 DPM2 DPYSL2 EHHADH ENPP1 FLAD1 FPGS FUT7 GAD2 GALNTL6 GLUD1 GNS GOT2 GSTT1 HGD IFNA6 LALBA LARS2 LPCAT4 MBOAT2 MCM5 MDH2 METTL2B MTFMT NEU2 PDHA1 PDHA2 PDIA3 PFKFB4 PFKM PGM2 PLA2G3 PLA2G5 PLCB4 POLR2J RRM2B SCP2 SEMA5A SLC33A1 SPHK2 ST3GAL1 ST3GAL2 SULT1A1 TNFSF9 TRDMT1 UGT1A5 UPP2 UXS1 VNN1 WARS1 YOD1

Column: jcav16p3513s2.xlsx-Sheet1-Unnamed_8
Genes (78): AARS1 ACADM ACAT1 ACAT2 ADSL AKR1C3 AKR1D1 ALDH1B1 ALDH2 AMT ANAPC5 AOC2 B3GAT1 B4GALT3 BUD23 CCL21 CD38 CPS1 CRYL1 CX3CL1 CXCL16 CYP1A2 CYP2C18 DHCR24 DNMT3A ELOVL2 FUT2 FUT6 GALNT13 GATM GGT6 GLS GSTP1 GSTZ1 HEMK1 HPRT1 HSPA1A HYAL4 IFNA21 MBOAT1 MBOAT7 MCM6 MDH1 METTL6 MGAT5 MIOX NDST1 NDUFS7 NEU1 NEU2 PANK1 PDHA2 PFKL PFKM PGM2 PIGQ PLA2G12B PLA2G4E PLOD2 PMM1 POLE3 SCN5A SCNN1G SMS SPR SRPX ST3GAL5 SULT2B1 TNFRSF4 TYR UGDH UGT1A5 UGT1A6 VARS1 VSIR WARS1 XDH YOD1

Column: jcav16p3513s2.xlsx-Sheet1-Unnamed_9
Genes (77): ACAT2 ACOX2 ADH1B ALDH1B1 ALDH2 ALDH3A1 ALOX15 ALPL AMDHD2 ANAPC7 ASL BCAT1 CA3 CDA CDO1 CHAT CHSY1 CPOX CX3CL1 CYP2C18 CYP3A4 CYP4A11 DNMT3B ERBB3 FADS1 FARSA FDPS FUCA1 FUT1 FUT5 GCNT3 GGT6 GK GLCE GLUD1 GSTT2 HAL HSD17B10 HSD17B7 HSPA1B HYAL1 IDO1 IFNA4 JMJD7-PLA2G4B LAG3 LAIR1 LDHC MCM7 MGAM MIOX MT-CYB MTHFD2L MTMR6 MTMR7 NT5M PANK4 PDHA2 PFKL PGD PIGH PLA2G4B PLIN5 PLOD1 PLPP3 POLR2I PTGIS RPN2 SDS ST3GAL1 ST3GAL2 SUOX TALDO1 TNFSF4 TPI1 TRAM2 TYMS UGDH

Column: jcav16p3513s2.xlsx-Sheet1-Unnamed_10
Genes (80): ACAT1 ACAT2 ACSS1 ADH1C ADO ALDH7A1 ALOX12B AOC3 ATM ATP6V0A1 B4GALT2 BCAT2 BLVRA BPNT1 CA4 CAT CD27 CHPT1 CHST11 CKMT1A COMT CXCL13 CYP2D6 CYP7A1 DGAT2 DHFR FADS2 FH FUCA2 FUT4 GALNT10 GLS GNPDA2 GSTO1 GSTT1 GUSB GYS1 HAGH HARS1 HAVCR1 HEXB HIBCH HNMT HS3ST3B1 HSD3B7 HSPA2 HYAL2 IDO1 IFNA8 INPP5A KRT19 LCMT2 LDHC LPCAT1 MCEE MGAM MSMO1 MTMR6 NADSYN1 NEU1 PCNA PDSS2 PGP PIGO PLA2G2F PLA2G4E POLR2J PTS ST3GAL1 STT3A SYDE1 TKT TMLHE TNFSF14 TPI1 TSPAN8 TXNRD1 UGDH UGT2A1 UPB1

Column: jcav16p3513s2.xlsx-Sheet1-Unnamed_11
Genes (76): ABAT ACADVL ACAT2 ACER2 ACOX3 ADH1B ADH4 AGA AGPS AKR1C3 ALDH2 ALPI AOC3 ASL ATP6V1G2 ATR B4GALT4 CD40 CD70 CHPF2 CHST13 CYP11A1 CYP27A1 CYP4F2 DDC DPYS EHMT2 EPCAM FADS2 FBP1 FDFT1 FUT3 GK2 GLS2 GMDS GNMT GPT GSTA5 GUSB GYS2 HADHA HAVCR2 HEXB HK2 HS2ST1 HSPA8 IARS1 IDO2 IFNA5 IL4I1 IMPDH1 INPP5B JMJD7-PLA2G4B LRP1 MGAT3 MTHFD1L NAGA NME6 NUDT12 OXCT1 P4HA2 PAH PAPSS1 PHPT1 PIGG PMVK POLA1 POLE3 PTDSS1 SARS2 SDHD SHMT1 SPAM1 ST6GALNAC1 UGT2A1 UGT2B28

Column: jcav16p3513s2.xlsx-Sheet1-Unnamed_12
Genes (72): ACAA2 ACAT1 ACAT2 ACHE ACOX3 ACY3 ADH1B ADH5 ADSS2 AKR1C3 ALDH6A1 ALDH9A1 AMACR ARG1 ATP6V0B BLVRB BUB1 BUD23 CD40LG CHST15 CHST4 COASY CYP2C18 CYP4B1 DAD1 DHDDS EHHADH FMO4 FUT2 GALNT9 GLA GLUL GOT1 GSTZ1 HADH HGSNAT HK1 HK2 HS6ST2 HSPA4 IFNA7 IL4I1 IMPDH2 INPP4A LGALS9 MAN2C1 MGST2 MTHFD1 MTHFD1L MTMR1 NT5C1B OGDH PAPSS2 PDLIM2 PECR PFKFB3 PIGZ PLA2G6 POLA2 POLR1D RARS2 SC5D SHMT1 SMS ST8SIA1 SULT1A2 TH TKTL2 TNFRSF14 UGCG UGT1A9 UXS1

Column: jcav16p3513s2.xlsx-Sheet1-Unnamed_13
Genes (74): ACAA2 ACAT1 ACP1 ACSS1 ADH1C ALDH1A3 ALDH2 ALDH3A2 ALDH7A1 ARG2 ATP5PO B3GALNT1 B3GALT4 B3GAT3 B4GALT7 BDH1 BUB1B CA8 CES2 CHST12 CKB CYP2C18 CYP7A1 DCXR DEGS2 DGAT2 DPYD FCSK FUT1 GALNS GALNT7 GCAT GNPNAT1 GPAA1 GPT GPX2 HAO2 HK2 HK3 HLA-A HSD11B2 HSPA14 IFNA14 IL4I1 INPPL1 KMT5A LAP3 LDHB LIPA MAN2B2 MGAT2 MTHFD1 MVD NARS1 NT5C3A PAFAH1B3 PGD PLA2G2C PLA2G2E PLA2G3 PNPT1 POLD1 PRDX6 PRPS2 PTGES2 SAV1 SCD5 SDHB ST3GAL3 TIMD4 TNFSF14 TRMT11 UGT1A5 UGT1A7

Column: jcav16p3513s2.xlsx-Sheet1-Unnamed_14
Genes (73): ACADM ACP2 ADH1A ADH1B ADH1C ADH4 ADSL AFMID AGK AHNAK2 ALG12 ALOX15B ARSA B2M B4GAT1 BUB3 CA14 CD244 CD40 CEL CHST7 CYP8B1 DGAT2 DGKZ ENOPH1 FUT8 GAD1 GALT GCNT4 GFPT1 GSTZ1 HADH HADHA HEXA HK1 HMGCR HS3ST1 HSPA5 IDH3A IDUA IFNA16 LARS2 LDHB LDHC MARS2 METTL2B MGST1 MT-CO2 MTR NANS NEU3 NMRK1 NOS1 NOS3 PANK2 PFKFB2 PHGDH PIGU PLA2G10 PLA2G2D PLA2G2E POLD2 POLR2K RBKS RPEL1 SCD ST8SIA5 SULT1E1 SYNJ2 TAT UCKL1 UGT1A9 UROS

Column: jcav16p3513s2.xlsx-Sheet1-Unnamed_15
Genes (74): ACP5 ACSM1 ADH5 ALDH3B1 ALDH7A1 ALDOA ALOX15 ATIC B3GALT6 BCAT1 BCO1 BHMT CAD CCNA1 CD40LG CD48 CHST6 CYP2S1 CYP39A1 DDC DHDH DHODH DMGDH ECHS1 ETNK1 FARSB G6PC2 GALNT11 GBA3 GCNT2 GLUD1 GPT2 HACD1 HADHB HCCS HEXA HEXB HK1 HS3ST3B1 HSD11B1 HSD17B2 HSPA6 HYI IDI1 IFNA10 KRT20 LDHD MCEE MGST3 MIF MT-CO1 MTMR1 NME6 NOS2 NT5C1A OGDH PGAP1 PIP4K2B PLA2G10 PLA2G2A PLA2G3 POLD3 SCLY SDHC SETMAR SPHK1 TAP1 TKFC TM7SF2 TUSC3 UGDH UGT2B11 UPB1 UST

Column: jcav16p3513s2.xlsx-Sheet1-Unnamed_16
Genes (71): AARS2 ACAA1 ACO2 ADH1C ADH7 AGPAT3 AHCYL1 ALDH3B2 ALDH7A1 ALDH9A1 ALDOC ATP6AP1 B3GNT3 BCAT2 BIRC5 CA9 CCNA2 CH25H CHST13 CYB5R3 CYP1B1 DDO DGKE GCNT1 GLA GOT2 GSTA3 GSTO1 GUSB HADHA HADHB HAGHL HEXA HK3 HMGCL HS3ST2 HSD17B2 HSPA9 IDH2 IFNA17 JMJD7-PLA2G4B KRT7 MAN1C1 MTHFR MTMR2 NAA80 NOS1 NOS3 NSDHL OGDH PAFAH2 PFKFB1 PIGT PLA2G12A PLA2G4A PLCD3 POLD3 POLD4 POLR1D QPRT RDH10 SGPL1 SGSH SHMT2 SNCG TIGIT TNFRSF18 TPH1 TPMT UGT2A1 UGT2B11

Column: jcav16p3513s2.xlsx-Sheet1-Unnamed_17
Genes (63): ACOX1 ACSS1 ADH1A ADH4 ADSS1 AKR1B10 ALDH3A2 ALDH9A1 ALDOB AOC3 AWAT2 B3GALT5 CA1 CCNB1 CD40LG CDO1 COX8C CSGALNACT2 CYP26A1 CYP3A43 CYP4A22 DAAM1 DBH DBT DGKD DPM2 GALNT8 GANC GFPT1 GGT7 GOT2 GSTA1 GSTM1 GUSB HADHA HEXB HS6ST1 HSD17B3 HSPA13 IDH1 IL4I1 MDM2 NAMPT NAT1 NECTIN3 NEU3 NOX1 PIGK PIKFYVE PLA2G2A PLA2G6 PNPT1 POLE POLR2L SHMT2 SOAT2 SRR TGFB1 TNFSF18 TREH UGP2 UGT2B10 YARS1

Column: jcav16p3513s2.xlsx-Sheet1-Unnamed_18
Genes (63): ABO ACADL ACO1 ACOT1 ACY3 ADH5 ADH6 ADH7 AGPAT4 ALDH3A2 AMY1A APIP B3GAT2 BBOX1 CCNB2 CD40 CES5A CYB5A CYP21A2 DDC DPM1 DPYS DSC2 ECHS1 FCSK FPGT FTMT GALNT14 GGT5 GLS GLUL GPX7 GSTA5 H6PD HADHA HS3ST3A1 IL10 IMPA1 LAG3 LCT LDHB MAGEA4 MT-CO3 NAGLU NARS2 NME1-NME2 NT5C PCCB PCYT1A PGAM2 PIGY PLA2G2E PLA2G4A PLA2G4E PLA2G5 POLE2 POLR2K PSAT1 SMPD4 TNFRSF25 UGT2B11 UGT2B7 XYLB

Column: jcav16p3513s2.xlsx-Sheet1-Unnamed_19
Genes (63): AASS ACLY ACOT7 ACYP2 ADH5 ADH6 AFMID AKR1B1 ALDH6A1 ALDH9A1 AMT AMY1B B3GNT6 B4GALT3 BDH1 BHMT CCL28 CCNB3 COX5B CSGALNACT1 CYP2A13 CYP2C9 CYP4F12 DGKH DPYD GAD1 GALK2 GANAB GARS1 GOT1 GSTA4 GSTO1 HEMK1 HEXA HIBCH HSD17B1 HSPA8 IMPA2 KHK MAT2B METTL2B MGST2 NANP NDST2 NMNAT3 NT5C P4HA1 PDE11A PIGL PLA2G10 PLA2G12B PLA2G1B PLA2G5 POLA2 POLE3 RPEL1 SGMS1 SLC2A3 TNFSF15 TP53 UGT1A9 UGT2B10 UGT2B4

Column: jcav16p3513s2.xlsx-Sheet1-Unnamed_20
Genes (60): ACER3 ACOX1 ACSL6 ADH1A ADH1B AKR1B1 ALG1 AMY1C AOC1 AWAT2 B4GALT2 C1GALT1 CCND1 CHST3 COX4I1 CXCL12 CYB5R1 CYP19A1 CYP1A1 ECHS1 EHHADH FBP1 G6PC1 GAD1 GAD2 GLDC GPX6 HAL HMGB1 HMGCL HMGCS2 HSPA12A IARS2 ID4 IDS JMJD7-PLA2G4B LCMT2 LDHAL6B MAT1A MDH2 ME1 MGST1 MLYCD MMAB NDST4 PGAM1 PIGV PIP5K1A PLA2G12B PLA2G2A PLA2G4B PNLIPRP2 PNP POFUT4 POLD3 POLE4 PRPS1L1 TNFRSF8 UGT2A3 UPRT

Column: jcav16p3513s2.xlsx-Sheet1-Unnamed_21
Genes (59): ACYP1 ADH1A ADH1B ALDH1A3 ALDH3A2 ALDH7A1 ALDH9A1 AMY2A ARSB ASNS ATP6V0A4 CANT1 CCL2 CCND2 CERK CHPT1 CHST12 CYP17A1 CYP1A2 CYP26C1 DLD FECH FMO1 FPGT GALNT18 GLG1 GOT2 GSTA5 GSTM4 HADHA HS6ST3 HSD17B12 HSPA12B IVD KARS1 LCMT1 LIPE MGAT4A MTMR2 NMNAT2 PCCA PIGB PIP5K1B PLA2G2F PLA2G4A PLA2G4B PNLIPRP1 POLR2L PRIM1 PRPS1 SIM2 ST3GAL4 TAT TLR1 TNFSF8 UGP2 UGT1A4 UGT2B7 UROC1

Column: jcav16p3513s2.xlsx-Sheet1-Unnamed_22
Genes (58): ACSM3 ADH1C AGXT AHCYL1 AK1 ALDH3A2 ALDH7A1 ALDH9A1 ALDOC ALG10B ATP12A B3GAT3 B4GALT4 B4GALT7 BCKDHB CA13 CBS CCND3 CXCL8 CYP11B2 CYP1B1 CYP2C19 CYP3A7 DERA FMO2 GALNT12 GAMT GGCT GULP1 HACD2 HAVCR1 HEXB HK2 HMOX1 HSP90AA1 ISYNA1 LAP3 MBOAT1 MDH1 MECOM MGST2 NME4 NT5E PGM1 PIGX PLA2G2C PLA2G5 PLA2G7 PNLIP PRIM2 SMPD2 SMS TLR2 TRMT11 UGT1A1 UGT2B11 UGT2B4 WARS2

Column: jcav16p3513s2.xlsx-Sheet1-Unnamed_23
Genes (55): ACAD8 ADH4 AGMAT AHCYL2 AKR1B1 ALDH3A2 ALDH3B1 ALDH7A1 AOC1 ASMT B3GAT2 CCNE1 CTH CYP11B1 CYP2C8 DGAT1 DLAT ENPP7 G6PD GAD2 GALNT2 GLUL GSTM3 HEXA HK3 HMOX2 HSP90AB1 INPP5J KMT5B LDHAL6B LDLR MGST1 MGST3 MSX2 MT-ATP6 MTAP NADK NME1 NME1-NME2 PIGA PLA2G2D PLA2G2F PLA2G6 PSPH PTGS2 PYGB RFC1 ST3GAL3 STT3B TARS3 TIMD4 TLR3 UGT1A1 UGT2A3 UGT2B17

Column: jcav16p3513s2.xlsx-Sheet1-Unnamed_24
Genes (51): ACSM4 ADH4 AGXT AK2 ALDH7A1 B3GALT2 B4GALT2 CCNE2 CTH CYP2B6 CYP2C9 DEGS1 ECHS1 EXTL1 FMO3 GALNT3 GLYCTK GOT1 GPLD1 GSTM2 HK1 HK2 HSD17B6 HSP90B1 INPP5K KLF5 LARS1 LDHAL6B MAN1A2 MAT2B ME2 MGST3 MT-ATP8 NIT2 NME2 NNMT OGDHL PGM1 PLA2G12B PLA2G2E PLPP1 PYGM RFC2 SLAMF7 SUCLG1 SUV39H1 THBS4 TLR4 UGT1A3 UGT1A4 UGT2B11

Column: jcav16p3513s2.xlsx-Sheet1-Unnamed_25
Genes (50): ADH5 AK4 ALDH3B2 ALDH9A1 ALDOA ALG10 ASH1L ATP5PD B3GALT1 CCNH DLD EXTL2 FTCD GAA GALNT17 GOT1 GSTA3 GSTM5 HK1 HMGCS2 HSD17B7 IFNA2 LDHA LPL MAT2A MLYCD NME3 PC PIGC PKLR PLA2G10 PLA2G12A PLPP2 PPOX PTGS1 PYCR1 PYGL RFC3 SARDH SGPP1 SLAMF6 SMAD6 SYNJ1 TKTL1 TLR5 UGT1A10 UGT2A3 UGT2B15 UGT2B17 VARS1

Column: jcav16p3513s2.xlsx-Sheet1-Unnamed_26
Genes (48): ADH5 ALDH1B1 ALDH3A2 ALDH4A1 ALDH9A1 ALDOC ALG11 AMDHD1 AMT ASS1 CDC14A CYP2A13 CYP2C19 EHHADH EXTL3 FTH1 GALNT1 GSTA1 GSTM1 HK3 IFNA1 KMO LDHA LDHAL6A LPCAT3 MARS1 MDH2 MTR NDUFA2 NEU4 PARS2 PFKP PLA2G2C PLA2G4B PLCD4 POLA2 POLR3C POU5F1 RFC4 SDHA SETD1B SLAMF1 ST8SIA1 TLR6 UGT1A1 UGT1A8 UGT2A3 UGT2B11

Column: jcav16p3513s2.xlsx-Sheet1-Unnamed_27
Genes (43): ALDH18A1 ALDH3A2 ALDOB ALG8 ASPA CAD CANT1 CBS CDC14B CHDH CYP2C8 DGKQ DLAT DOT1L ENO1 FOXQ1 GALT GLA GPI GSTA2 HEMK1 HMGCS1 IFNA13 ITPKA MARS2 NDUFA3 PAFAH1B2 PCCB PLA2G2A PLA2G2F POLR3G RFC5 SLAMF9 ST3GAL2 SUCLA2 SUCLG1 TLR7 UGT1A3 UGT1A4 UGT1A7 UGT2A3 UGT2B10 UGT2B11

Column: jcav16p3513s2.xlsx-Sheet1-Unnamed_28
Genes (43): ACACB ACER1 ACSL5 ADH1A ALDH2 ALDH5A1 ALDH7A1 ALG2 ALOX12 AMPD1 CARS1 CBS CDC16 CYP2C9 CYP3A7 ETNK2 GATA2 GNE GSR HIBCH IFNA6 ITPA ITPKB LCMT1 MAT1A MDH1 MTMR7 NDUFA1 NSD2 PKM PLA2G2D POLR3F RNASEH1 SAT1 SLAMF8 ST3GAL1 SUCLA2 TLR8 UGT1A1 UGT1A4 UGT2B15 UGT2B7 WARS2

Column: jcav16p3513s2.xlsx-Sheet1-Unnamed_29
Genes (42): ADH1A AHCYL2 ALDH5A1 ALDH7A1 AMPD3 ASS1 B4GALT5 CD2 CDC20 CTH CYP2C9 CYP3A7 DGKB DLD DPAGT1 EHHADH FMO5 GATA3 GFUS GOT2 GSS GSTA4 HDC IARS1 IFNA21 ITPK1 LPCAT2 MMUT NAGK NAGS NUDT2 PFKP PLA2G1B PLA2G4A PLPP1 RNASEH2A SUCLG2 TLR9 UGT1A1 UGT1A3 UGT1A6 UROD

Column: jcav16p3513s2.xlsx-Sheet1-Unnamed_30
Genes (41): AKR1B1 AMPD2 ASAH1 ASNS BDH2 BPGM C1GALT1C1 CD48 CDC23 CDIPT CHIT1 CTH CYP2C19 DAO DGKG EHHADH EMX2 GPX7 GSTA4 HMGCS2 IDH3G IFNA4 LCMT2 OGDHL PC PIPOX PLA2G5 PLD1 PRIM1 RFT1 RNASEH2B RRM1 SUCLG2 TARS2 TLR10 UGT1A1 UGT1A10 UGT1A3 UGT1A5 UGT2B4 UQCRQ

Column: jcav16p3513s2.xlsx-Sheet1-Unnamed_31
Genes (39): ACACA ACO2 AKR1A1 AMD1 ATP6V1H CD58 CDC25A COX15 CYP26B1 CYP2A6 CYP2C19 DAO DPM3 EHHADH GCDH GLO1 GPX6 GSTM4 HLA-A IFNA8 INPP4B MAT2A NME4 OXCT2 PCK2 PLA2G12A PLA2G12B PLPP2 PPAT PRIM2 RNASEH2C RRM2 SEPSECS SETD1A SORD TRMT11 UAP1 UGT1A3 UGT1A8

Column: jcav16p3513s2.xlsx-Sheet1-Unnamed_32
Genes (37): ACSM2A ACSS3 ALDH7A1 ASPA ATP5F1D B2M CD226 CDC25B CYP2A7 CYP2C19 CYP2C8 DDOST DGKA DHRS9 GCDH GCLC GMPPA GOT1 GSTM4 GUCY2D HMBS HMGCS1 IFNA5 LDHAL6B MAOB MPST MTFMT NME5 PCK1 PLA2G4B PLCE1 PLD2 RENBP RPA1 SMPD1 UGT1A10 UGT1A7

Column: jcav16p3513s2.xlsx-Sheet1-Unnamed_33
Genes (35): ACOX3 ACSM5 ALDH1B1 ALDH6A1 AOC1 B4GALT6 CDC25C CHIA CP CYP2C8 DPYS GSTK1 GSTM3 ICOS IFNA7 KMT5C LDHA LDHAL6A LHPP MAOA MGAT4B NME1 PCCA PFKP PLA2G1B PLPP3 POLD4 PTDSS2 RPA2 TAP1 TARS1 TYRP1 UGT1A10 UGT1A6 UGT1A8

Column: jcav16p3513s2.xlsx-Sheet1-Unnamed_34
Genes (34): ACACB ACSL1 ALDH2 ALDH7A1 ALG6 ATIC ATP6V0D2 CBR1 CDC26 CPS1 CYP2B6 DARS1 DGAT1 DNMT3L DTYMK GMPPB GPX5 GSTM3 ICOSLG IFNA14 INMT L2HGDH LIPC NPL PGM2L1 PIP5K1C PLA2G2F RPA3 SETD7 SPTLC2 TAT TYMP UGT1A7 UGT2A3

Column: jcav16p3513s2.xlsx-Sheet1-Unnamed_35
Genes (30): ACAA1 ACACA AGL ALDH3A1 ALDH7A1 CDC27 COX7A2L CTPS1 CYP2B6 DGKI DPYD GSTM2 HARS2 HIBADH IFNA16 KLRK1 MAN2A2 MIF NME2 P4HA3 PCYT2 PIK3C3 RPA4 SPTLC1 TDO2 TXNDC12 UGP2 UGT1A4 UGT1A6 UGT1A8

Column: jcav16p3513s2.xlsx-Sheet1-Unnamed_36
Genes (29): ACAA1 AKR1A1 ALDH1B1 ATP5MC3 CBR3 CDS1 CPT2 DGUOK EARS2 GALK2 GPX1 GSTM2 HAAO IFNA10 LCLAT1 MAN1A1 MICA NAA80 NSD3 PIK3C2B PKLR POLA1 PSTK SMPD3 SSBP1 UGT1A5 UGT1A7 UGT2A3 UMPS

Column: jcav16p3513s2.xlsx-Sheet1-Unnamed_37
Genes (29): AGPAT3 AKR1B1 ATP6V1C2 CPT1B CYP2U1 EHMT1 ENTPD8 FBP2 GATM GFUS GPAT3 GPX2 HSD17B8 IFNA17 KDSR KYNU MAN2A1 MICB OXCT2 PIK3C2G PNMT POLR3C QARS1 SI UCK2 UGT1A4 UGT1A6 UGT2A3 UGT2B17

Column: jcav16p3513s2.xlsx-Sheet1-Unnamed_38
Genes (28): AADAT ACOX1 AGPAT4 AKR1C2 ALDH1A1 ALDH2 ATP5MC2 CYP2A13 DCT EARS2 GPX3 IFNB1 LDHAL6A MGLL MMUT NME3 PFKM PGM1 PIP4K2A PLA2G1B POLE2 RAET1E SETDB1 ST6GAL1 TK1 UGT1A1 UGT2A1 UGT8

Column: jcav16p3513s2.xlsx-Sheet1-Unnamed_39
Genes (28): AADAT AKR1C1 ASAH2 ATP5MC1 B4GALT3 CMAS CYP3A7 ECI2 EPRS1 GBE1 GPAT4 IDH2 IFNE LCMT1 LTA4H MCCC2 OTC PFKL PGS1 PIK3C2A PKM POLD1 POLR3G RAET1G RETSAT TK2 TPH2 UGT1A4

Column: jcav16p3513s2.xlsx-Sheet1-Unnamed_40
Genes (28): ACMSD ACOT12 ALDH9A1 ALG5 ATP5PB BCAT1 CRTAM CYP1A1 ECI1 FARS2 GPX4 IFNW1 LDHC LYPLA1 PGM3 POLD2 POLR3F PRODH2 PTEN PTGES RDH12 SETD2 TPO UGT1A1 UGT1A3 UGT1A9 UGT2B15 UPP1

Column: jcav16p3513s2.xlsx-Sheet1-Unnamed_41
Genes (25): ACSL3 ALDH3A2 ATP5F1E AUH B4GALT2 CADM1 CYP1B1 CYP3A7 G6PC2 GAPDH GNPDA1 GPX5 GSTM5 IDH1 LRAT MARS1 OAT PIP4K2C PLA2G1B POLE PRUNE1 SETDB2 TH UGT1A3 UGT2A1

Column: jcav16p3513s2.xlsx-Sheet1-Unnamed_42
Genes (22): ACSL4 ADPRM BCAT2 CAD CKM COX5A CYP3A43 ENO3 FAH GANC GMPPA GPX1 IL2 MGAT5B MINPP1 OPLAH PLOD3 PNPLA3 RDH11 STS UGT1A10 UGT1A3

Column: jcav16p3513s2.xlsx-Sheet1-Unnamed_43
Genes (21): ACY1 ALG9 BCKDHA CDIPT CES1 CMPK2 CYP4A22 ENO2 G6PC1 GCLM GPI GSTM5 IL12A IPPK NSD1 PDE4B PLPP1 TCIRG1 UGT1A5 UGT1A8 UGT2A1

Column: jcav16p3513s2.xlsx-Sheet1-Unnamed_44
Genes (21): CYP2A6 DGKQ GGT6 GMPPB GPX2 IL12B MCCC1 MOGS PDE4C PGAM4 PIK3CA PIPOX PLPP2 POLR1E SAT2 SRD5A2 UGP2 UGT1A10 UGT1A7 UGT1A9 UQCRHL

Column: jcav16p3513s2.xlsx-Sheet1-Unnamed_45
Genes (17): ADH7 AGPAT1 ALDH9A1 ANPEP ATP4B CDS2 CYP2A7 FUT8 GPX3 GSTA1 NAT2 NT5C1A PDE3B PGM1 PIK3CB SRD5A1 UGT1A8

Column: jcav16p3513s2.xlsx-Sheet1-Unnamed_46
Genes (16): ADH6 AGPAT2 ALDH3A2 ATP6V1D CYP3A43 CYP4A22 DGKB GGT7 GPX4 MGAT1 PDE4A PIK3CD POLR3A UGT1A6 UGT1A7 UGT2B10

Column: jcav16p3513s2.xlsx-Sheet1-Unnamed_47
Genes (15): ATP4A CEL CKMT1B CYP4F3 CYP7B1 DCTD DGKG DHRS4 GSTA1 GSTA2 GSTO2 LDHB NUDT2 PLCG1 UGT2B7

Column: jcav16p3513s2.xlsx-Sheet1-Unnamed_48
Genes (15): ALDH1A3 ALDH3A1 ATP5F1A CYP1A1 GGT5 GMPR2 GPAT2 PLA2G4E PLCG2 PLPP3 POLR2B PYCR3 UGT1A6 UGT1A9 UGT2B4

Column: jcav16p3513s2.xlsx-Sheet1-Unnamed_49
Genes (16): AKR1D1 ALDH3B1 ATP5PF CYP1A2 DGKA G6PD GAA GAMT LIPF LTC4S MAOB PDE6C PLCZ1 POLR2A UCK1 UGT1A5

Column: jcav16p3513s2.xlsx-Sheet1-Unnamed_50
Genes (15): ADH7 ALDH3B2 ATP5ME DCK DGKI GGT6 GPI GSTA2 GSTK1 HSD17B12 ODC1 PDE6D PI4KB PRODH UGT2B17

Column: jcav16p3513s2.xlsx-Sheet1-Unnamed_51
Genes (14): ADH6 AKR1C2 ALDH4A1 ALDH9A1 GGT7 MAOA PDE4D PHOSPHO1 PIK3CG POLR2D SDHA UGT2B10 UGT2B15 UGT2B17

Column: jcav16p3513s2.xlsx-Sheet1-Unnamed_52
Genes (13): AKR1C1 ALDH3A2 AOX1 ATP6V1A CKMT2 GGT5 INPP5E LCLAT1 PDE6A POLR2C UGT2A1 UGT2B15 UGT2B7

Column: jcav16p3513s2.xlsx-Sheet1-Unnamed_53
Genes (12): ALDH1A2 ALDH3A1 ATP6V1E1 CYP1A1 GALM HPGDS OCRL PRIM1 PYCR2 TAFAZZIN UCK1 UGT2B4

Column: jcav16p3513s2.xlsx-Sheet1-Unnamed_54
Genes (12): ADH7 ALDOA COXFA4L2 CYP3A43 GPAT3 ODC1 PI4KA PLA2G2C PRIM2 UGT1A5 UGT2B17 UPB1

Column: jcav16p3513s2.xlsx-Sheet1-Unnamed_55
Genes (10): AK5 ATP6V1B2 CYP1A2 DHRS4L2 DLD GNPAT GSTK1 PTGDS TXNRD2 UGT2B15

Column: jcav16p3513s2.xlsx-Sheet1-Unnamed_56
Genes (9): ATP6V1B1 CMPK1 CYP1B1 CYP2A6 DLAT GMPR LPCAT4 PLA2G2D RDH16

Column: jcav16p3513s2.xlsx-Sheet1-Unnamed_57
Genes (9): ADH6 ALDOB ATP6V1C1 CYP2A7 NME5 PLA2G12A PLA2G4E POLR3K UGT1A9

Column: jcav16p3513s2.xlsx-Sheet1-Unnamed_58
Genes (9): ADH7 ATP6V0C G6PC2 GPAT4 PDE7B RDH5 RRM2B TBXAS1 UGT2A1

Column: jcav16p3513s2.xlsx-Sheet1-Unnamed_59
Genes (8): ALDH1A3 CHKA COX10 CYP1A2 LDHA PDE5A PNP UGT2B10

Column: jcav16p3513s2.xlsx-Sheet1-Unnamed_60
Genes (8): ADH6 ALDH3B1 COX8A G6PC1 PLPP1 POLD4 POLR1B UGT2B7

Column: jcav16p3513s2.xlsx-Sheet1-Unnamed_61
Genes (8): ALDH3B2 COX7C GUCY1A2 PGM1 PLPP2 PNPLA4 UGT2A1 UPP2

Column: jcav16p3513s2.xlsx-Sheet1-Unnamed_62
Genes (8): ALDH1A3 CTPS2 CYP3A43 FHIT GPI LYPLA2 SDHD UGT2B4

Column: jcav16p3513s2.xlsx-Sheet1-Unnamed_63
Genes (7): ADCY3 ALDH3B1 PLA2G2C POLR2J2 SDHB UGT1A9 UGT2B17

Column: jcav16p3513s2.xlsx-Sheet1-Unnamed_64
Genes (7): ADCY2 AGPAT1 ALDH3B2 CDA DHDH SDHC UGT2B15

Column: jcav16p3513s2.xlsx-Sheet1-Unnamed_65
Genes (6): ADCY1 ATP6V1G3 CYP3A43 GSTO2 NT5M PLA2G2D

Column: jcav16p3513s2.xlsx-Sheet1-Unnamed_66
Genes (6): COX7B DUT LPCAT2 POLA1 UGT1A9 UGT2B10

Column: jcav16p3513s2.xlsx-Sheet1-Unnamed_67
Genes (6): COX7A1 GSTO2 PDE3A PLA2G12A POLR3H UGT2B7

Column: jcav16p3513s2.xlsx-Sheet1-Unnamed_68
Genes (6): AGPAT2 COX7A2 PDE2A UCKL1 UGT2B10 UGT2B4

Column: jcav16p3513s2.xlsx-Sheet1-Unnamed_69
Genes (6): COX6C PDE1C PLD1 POLR2J3 UGT2B17 UGT2B7

Column: jcav16p3513s2.xlsx-Sheet1-Unnamed_70
Genes (6): ADSS1 CHKB COX17 POLR1A UGT2B15 UGT2B4

Column: jcav16p3513s2.xlsx-Sheet1-Unnamed_71
Genes (5): ADA ATP5F1B PISD POLR3B UGT2B17

Column: jcav16p3513s2.xlsx-Sheet1-Unnamed_72
Genes (5): COX6B1 ENTPD4 ENTPD8 PLD2 UGT2B15
